Gene lists read by software from the paper's tables and supplementary files (Rummagene). Names were converted to human gene symbols, whatever the organism studied; row order is not kept.

Genes (2214): AACS AARS1 AATF ABCB6 ABCB9 ABCE1 ABCF1 ABCF2 ABCF3 ABI1 ABT1 ACAA1 ACACA ACAT2 ACBD3 ACIN1 ACLY ACOT7 ACP1 ACTL6A ACTN1 ACTN4 ACTR1A ACTR1B ACTR2 ACTR3 ACYP1 ADAR ADISSP ADK ADNP ADRM1 ADSL ADSS2 AFDN AGAP3 AGR2 AHCTF1 AHCY AHDC1 AHNAK AHSA1 AIMP1 AIMP2 AIP AKAP1 AKAP8 AKAP8L AKR1A1 AKR1C1 AKR1C2 AKR1C3 AKR7A2 AKT1 AKT2 ALB ALDH16A1 ALDH18A1 ALDOA ALDOC ALKBH5 ALYREF AMDHD2 ANAPC1 ANAPC4 ANAPC5 ANLN ANP32B ANP32E ANXA1 ANXA11 ANXA4 ANXA5 ANXA6 ANXA7 AP1B1 AP1G1 AP1M1 AP1M2 AP1S1 AP2A1 AP2A2 AP2B1 AP2M1 AP2S1 AP3B1 AP3D1 AP3M1 APEX1 API5 APOC3 APRT AQR ARAF ARCN1 ARF4 ARF6 ARFGAP1 ARFGAP2 ARFGEF3 ARHGAP1 ARHGAP11A ARHGDIA ARHGEF1 ARHGEF16 ARID1A ARID1B ARID2 ARIH2 ARL1 ARL2 ARL3 ARL6IP4 ARMC6 ARPC1A ARPC1B ARPC2 ARPC3 ASB9 ASCC2 ASCC3 ASH2L ASMTL ASNS ASS1 ATAD2 ATG3 ATIC ATL3 ATP1A1 ATP2A2 ATP2A3 ATP5F1A ATP5F1B ATP5PB ATP6V1A ATP6V1B2 ATP6V1C1 ATP6V1H ATPAF1 ATRX ATXN10 ATXN2 ATXN2L AURKB BAG3 BAG5 BANF1 BAX BAZ1A BAZ1B BAZ2A BCAP31 BCAS2 BCCIP BCHE BCL9L BCLAF1 BLM BLMH BLVRA BLVRB BMS1 BOD1L1 BOLA2 BOP1 BPTF BRAT1 BRCC3 BRD2 BRD3 BRD4 BRD7 BRI3BP BRIP1 BRIX1 BROX BTF3 BUB3 BUD23 BUD31 BYSL BZW1 BZW2 C11orf98 C12orf43 C19orf47 C1QBP C1orf174 C1orf35 C3orf38 C8orf33 C9orf78 CA2 CACYBP CAD CALML5 CAMSAP3 CAND1 CANX CAP1 CAPN1 CAPN7 CAPNS1 CAPRIN1 CAPZA1 CAPZA2 CAPZB CARHSP1 CARM1 CARMIL1 CASKIN2 CASP14 CASP6 CAST CASZ1 CAT CBR1 CBX1 CBX3 CBX5 CC2D1A CCAR1 CCAR2 CCDC124 CCDC137 CCDC22 CCDC47 CCDC59 CCDC6 CCDC86 CCNK CCT2 CCT3 CCT4 CCT5 CCT6A CCT6B CCT7 CCT8 CD2BP2 CDC37 CDC40 CDC42 CDC42BPB CDC42BPG CDC5L CDC73 CDCA5 CDH1 CDK2 CDK5 CDK9 CDSN CDV3 CDYL CDYL2 CEBPZ CELF1 CENPB CEP131 CEPT1 CERS2 CETN2 CFDP1 CFL1 CFL2 CGN CHAF1B CHAMP1 CHCHD3 CHD3 CHD4 CHD8 CHERP CHLSN CHMP1A CHMP2B CHMP4A CHMP4B CHORDC1 CHTF18 CHTOP CIC CIRBP CIZ1 CKAP4 CKAP5 CLIC1 CLIC3 CLIC4 CLINT1 CLIP1 CLK3 CLTA CLTB CLTC CLUH CMAS CMBL CMPK1 CMSS1 CMTR1 CNDP2 CNN2 CNOT1 CNOT10 CNOT12 CNOT9 COASY COG1 COG3 COG4 COG5 COIL COL1A1 COL1A2 COMMD9 COMT COP1 COPA COPB1 COPB2 COPE COPG1 COPG2 COPS2 COPS3 COPS4 COPS5 COPS8 COPZ1 COQ6 CORO1A CORO1B CORO1C CPNE1 CPNE3 CPPED1 CPSF1 CPSF2 CPSF3 CPSF6 CPSF7 CPT1A CRABP2 CRIP2 CRKL CRNKL1 CS CSDE1 CSE1L CSK CSNK1A1 CSRP1 CSTB CSTF1 CSTF2 CSTF3 CTBP1 CTBP2 CTCF CTNNA1 CTNNA2 CTNNB1 CTNNBL1 CTNND1 CTPS1 CTR9 CTTN CUL1 CUL2 CUL3 CUL4A CUX1 CWC15 CWC22 CWC25 CWC27 CWF19L1 CXXC1 CYC1 CZIB DAD1 DARS1 DAZAP1 DBI DBN1 DBNL DCAF1 DCAF13 DCAF7 DCD DCPH1 DCTN1 DCTN2 DCTN4 DCTN5 DCTPP1 DCXR DDB1 DDB2 DDOST DDRGK1 DDX1 DDX10 DDX17 DDX18 DDX20 DDX21 DDX23 DDX24 DDX27 DDX31 DDX39A DDX39B DDX41 DDX42 DDX46 DDX47 DDX49 DDX5 DDX50 DDX51 DDX52 DDX54 DDX55 DDX56 DDX6 DECR1 DEK DENR DERA DERL1 DFFA DHCR7 DHX15 DHX16 DHX29 DHX30 DHX33 DHX36 DHX37 DHX38 DHX40 DHX8 DHX9 DIAPH1 DIDO1 DIMT1 DIP2B DIS3 DKC1 DLST DMAP1 DNAAF5 DNAJA1 DNAJA2 DNAJB1 DNAJC13 DNAJC2 DNAJC7 DNAJC8 DNAJC9 DNM1L DNM2 DNMT1 DNMT3A DNPEP DNTTIP1 DNTTIP2 DOP1B DOT1L DPCD DPF2 DPY30 DPYSL2 DRAP1 DRG1 DSC1 DSC2 DSG1 DSG2 DSP DSTN DTWD1 DTYMK DUSP11 DUSP3 DUT DYNC1H1 DYNC1I2 DYNC1LI1 DYNC1LI2 DYNLT1 EBNA1BP2 ECH1 ECT2 EDC3 EDC4 EDF1 EEA1 EEF1A2 EEF1B2 EEF1D EEF1G EEF2 EFTUD2 EHMT1 EHMT2 EIF1 EIF2A EIF2AK2 EIF2B4 EIF2D EIF2S1 EIF2S2 EIF3A EIF3B EIF3D EIF3E EIF3F EIF3G EIF3H EIF3I EIF3J EIF3L EIF3M EIF4A1 EIF4A3 EIF4B EIF4E EIF4E2 EIF4G1 EIF4G2 EIF4H EIF5 EIF5B EIF6 ELAC2 ELAVL1 ELOA ELOB ELOC ELP2 ELP3 EMC1 EMC2 EMC4 EMD EMG1 EML3 EML4 ENO1 ENSA EP400 EPB41L5 EPM2AIP1 EPN3 EPPK1 EPRS1 EPS15 EPS15L1 EPS8L1 EPS8L2 ERH ERLIN2 ERMP1 ESD ESF1 ESR1 ESRP1 ESRP2 ESYT1 ESYT2 ETF1 ETFA ETFB EVPL EWSR1 EXOC2 EXOC4 EXOSC1 EXOSC10 EXOSC2 EXOSC3 EXOSC4 EXOSC5 EXOSC6 EXOSC7 EXOSC8 EXOSC9 EZR FADD FAF1 FAF2 FAM120A FAM120C FAM50A FAM91A1 FANCD2 FANCI FARSA FARSB FASN FAU FBL FBLL1 FBP1 FBP2 FDPS FEN1 FERMT2 FH FHL1 FIGNL1 FIP1L1 FIS1 FKBP15 FKBP3 FKBP4 FKBP5 FKBP8 FLAD1 FLII FLNA FLNB FLOT1 FLOT2 FLYWCH2 FMR1 FNBP4 FOXA1 FOXK1 FRG1 FSCN1 FTSJ3 FUBP1 FUBP3 FUS FXR1 FYTTD1 G3BP1 G3BP2 G6PD GAK GALK1 GAN GANAB GAPDH GAPVD1 GAR1 GART GATA3 GATAD1 GATAD2A GATAD2B GBE1 GCA GCN1 GDI2 GEMIN4 GEMIN5 GET3 GFPT1 GGNBP2 GID8 GIGYF2 GIPC1 GIPC2 GLO1 GLRX3 GLTP GLUL GLYR1 GMPS GNAI3 GNL1 GNL2 GNL3 GNL3L GNPDA1 GOLGA1 GOLGA2 GOLGA3 GOLGA4 GOLGA5 GOLGB1 GOLPH3 GPALPP1 GPATCH4 GPD1L GPD2 GPI GPKOW GPS1 GRB2 GREB1 GRHL2 GRHPR GRIPAP1 GRWD1 GSE1 GSK3B GSN GSPT1 GSPT2 GSTM3 GSTO1 GTF2E1 GTF2E2 GTF2F1 GTF2F2 GTF2H1 GTF2I GTF3C1 GTF3C2 GTF3C3 GTF3C4 GTF3C5 GTPBP4 GYS1 H1-0 H1-10 H1-2 H1-3 H1-4 H1-5 H2AC21 H2BC26 H3-7 H4C1 HACD2 HACD3 HACL2 HADHA HAT1 HCFC1 HDAC1 HDAC2 HDGF HDGFL2 HDGFL3 HDLBP HEATR1 HEATR6 HECTD1 HECTD3 HEXIM1 HGS HID1 HINT1 HIP1 HIP1R HK1 HLTF HMBS HMCES HMG20A HMGA1 HMGB2 HMGB3 HMGN1 HNRNPA0 HNRNPA2B1 HNRNPA3 HNRNPAB HNRNPC HNRNPD HNRNPDL HNRNPF HNRNPH1 HNRNPH2 HNRNPH3 HNRNPK HNRNPL HNRNPM HNRNPR HNRNPU HNRNPUL1 HOOK2 HP1BP3 HSD17B10 HSD17B4 HSF1 HSP90AA1 HSP90AB1 HSP90B1 HSPA4 HSPA5 HSPA6 HSPA8 HSPA9 HSPB1 HSPBP1 HSPD1 HSPH1 HTATSF1 HUWE1 IARS1 IDH1 IDH2 IFT25 IGLL5 IK ILF2 ILF3 ILK IMMT IMP3 IMP4 IMPDH2 INF2 INPP4B INPPL1 INTS1 INTS11 INTS12 INTS2 INTS3 INTS4 INTS5 INTS7 INTS9 IPO4 IPO5 IPO7 IPO9 IQGAP1 IRAK1 IRF2BP1 IRF2BP2 IRF2BPL IRS1 ISG20L2 ISOC1 IST1 ISY1 ITPR3 ITPRID2 IWS1 JPT1 JUP KARS1 KAT7 KAT8 KATNAL2 KDM1A KDM1B KDM2A KDM3B KDM5B KDM5C KHDC4 KHDRBS1 KHSRP KIF1C KIF22 KIF23 KIF2A KIF2C KIF4A KIF5B KIF5C KIFC1 KLC1 KLC2 KLC4 KMT2A KMT2D KNOP1 KPNA1 KPNA2 KPNA3 KPNA4 KPNB1 KRI1 KRR1 KRT1 KRT18 KRT19 KRT2 KRT6B KRT8 KTN1 LAD1 LAMA5 LANCL1 LARP1 LARP4 LARP4B LARP7 LARS1 LAS1L LASP1 LBR LCOR LDHA LEMD3 LEO1 LGALS3 LIG1 LIG3 LIMA1 LLGL2 LLPH LMNA LMNB1 LMNB2 LMO7 LONP1 LOXHD1 LPCAT1 LPP LRBA LRPPRC LRRC41 LRRC47 LRRC59 LRRFIP1 LRRFIP2 LRSAM1 LRWD1 LSM14B LSM2 LSM3 LSM6 LSM8 LTA4H LUC7L LUC7L2 LUC7L3 LUZP1 LXN LYAR LYPLA2 MACF1 MACROD1 MACROH2A1 MACROH2A2 MAD1L1 MAGED1 MAGED2 MAGOHB MAGT1 MAK16 MAL2 MAP1S MAP2K3 MAP4 MAPK14 MAPK1IP1L MAPK3 MAPKAP1 MAPRE1 MARK2 MAT2A MATR3 MAVS MAZ MBD1 MBD2 MBD3 MBD4 MBNL1 MBOAT7 MCCC2 MCM2 MCM3 MCM4 MCM5 MCM6 MCM7 MCTS1 MDC1 MDH1 MDH2 MDN1 MECP2 MED1 MED14 MED15 MED16 MED17 MED23 MED24 MEMO1 MEN1 MEPCE METTL1 METTL16 METTL3 MFAP1 MGA MGMT MGST1 MGST3 MIA3 MIDEAS MIF MISP MKI67 MLF2 MLH1 MMGT1 MMP16 MMS19 MNAT1 MOB1A MOCS3 MOGS MON2 MORC2 MORF4L1 MORF4L2 MOV10 MPG MPHOSPH10 MPHOSPH8 MPLKIP MPRIP MPST MRE11 MRFAP1 MRGBP MRI1 MRPL38 MRPL39 MRPS23 MRPS27 MRPS35 MRTO4 MSH2 MSH3 MSH6 MSI2 MT-CO2 MTA1 MTA2 MTA3 MTDH MTHFD1 MTMR14 MTOR MTPN MTREX MTX2 MUC5B MVK MVP MYBBP1A MYEF2 MYG1 MYH10 MYH14 MYH9 MYL6 MYLK MYO18A MYO1B MYO1C MYO5A MYO5C MYO6 MYOF NAA10 NAA15 NACA NACC1 NAGK NAMPT NANS NAP1L1 NAP1L4 NAPA NAPG NARS1 NASP NAT10 NCAPD2 NCAPD3 NCAPG NCAPH NCBP1 NCBP2 NCBP3 NCCRP1 NCDN NCKAP1 NCOA3 NCOA5 NCOR1 NCOR2 NDUFA9 NDUFS1 NEBL NELFA NELFB NELFE NEMF NFIC NFRKB NFS1 NGDN NHERF1 NHP2 NIBAN2 NIFK NIP7 NIPBL NIT2 NKRF NLE1 NMD3 NME1 NMT1 NOC2L NOC3L NOC4L NOL10 NOL11 NOL6 NOL7 NOL8 NOL9 NOLC1 NOM1 NONO NOP14 NOP16 NOP2 NOP53 NOP56 NOP58 NOP9 NOSIP NPEPL1 NPEPPS NPLOC4 NPM1 NPM3 NQO1 NR2F2 NR2F6 NRBP1 NRDE2 NRIP1 NSA2 NSF NSMCE1 NSMCE3 NSUN2 NSUN5 NT5C2 NTMT1 NUCKS1 NUCLEOLIN NUDC NUDCD1 NUDCD2 NUDT16L1 NUDT21 NUMA1 NUP107 NUP133 NUP153 NUP155 NUP160 NUP188 NUP205 NUP210 NUP214 NUP35 NUP37 NUP50 NUP62 NUP85 NUP88 NUP93 NUP98 NUSAP1 NVL NXF1 OARD1 OGA OGFR OGT OLA1 ORC2 ORC3 ORC5 OSBPL8 OSBPL9 OSTF1 OTUB1 OTUD6B OXSR1 P4HB PA2G4 PABPC1 PABPC4 PABPN1 PACS1 PACSIN2 PAF1 PAFAH1B1 PAFAH1B2 PAFAH1B3 PAICS PAK1IP1 PAK2 PAK4 PALLD PALS1 PAPOLA PAPSS1 PAPSS2 PARD6B PARK7 PARN PARP1 PAWR PAXX PBRM1 PCBP1 PCBP2 PCF11 PCGF6 PCID2 PCIF1 PCK2 PCLAF PCM1 PCMT1 PCNA PCNP PDAP1 PDCD11 PDCD4 PDCD5 PDCD6 PDCD6IP PDIA3 PDIA4 PDIA6 PDLIM1 PDLIM5 PDLIM7 PDPN PDS5A PDS5B PDXDC1 PDXK PEBP1 PEF1 PELO PELP1 PES1 PFDN1 PFDN2 PFDN4 PFDN5 PFDN6 PFKL PFKP PFN1 PFN2 PGAM5 PGD PGK1 PGM2 PHB1 PHB2 PHC2 PHC3 PHF10 PHF14 PHF2 PHF23 PHF3 PHF5A PHF6 PHGDH PHIP PHPT1 PIAS1 PIAS4 PICALM PIK3C2A PIK3R4 PIN1 PIN4 PIP4K2C PKM PKP1 PKP3 PLAA PLCB3 PLCG1 PLEC PLIN3 PLK1 PLRG1 PML PNKP PNN PNO1 PNP POF1B POGZ POLA1 POLA2 POLD1 POLD2 POLD3 POLDIP3 POLE POLE3 POLR1A POLR1B POLR1C POLR1E POLR1F POLR1G POLR2A POLR2B POLR2C POLR2E POLR2H POLR2I POP1 POP4 POP7 POR PPA1 PPA2 PPFIA1 PPHLN1 PPIA PPID PPIE PPIG PPIH PPIL2 PPIL3 PPIL4 PPL PPM1D PPM1G PPME1 PPP1CA PPP1CB PPP1CC PPP1R10 PPP1R12A PPP1R12C PPP1R13L PPP1R7 PPP1R8 PPP2R1A PPP2R5C PPP4R3A PPP6C PPP6R3 PPWD1 PQBP1 PRCC PRDX1 PRDX2 PRDX5 PRDX6 PREB PREP PREX1 PRIM2 PRKAA1 PRKAR1A PRKAR2A PRKCD PRKCI PRKDC PRKRA PRMT1 PRMT5 PRMT6 PRP4K PRPF19 PRPF3 PRPF31 PRPF38A PRPF38B PRPF39 PRPF4 PRPF40A PRPF6 PRPF8 PRPSAP2 PRRC2A PRRC2B PRRC2C PRUNE1 PSIP1 PSMA1 PSMA2 PSMA3 PSMA4 PSMA5 PSMA6 PSMB1 PSMB2 PSMB3 PSMB4 PSMB5 PSMB6 PSMC1 PSMC2 PSMC3 PSMC4 PSMC5 PSMC6 PSMD1 PSMD10 PSMD11 PSMD12 PSMD13 PSMD14 PSMD2 PSMD3 PSMD4 PSMD5 PSMD6 PSMD7 PSMD9 PSME1 PSME2 PSME3 PSMG1 PSPC1 PTBP1 PTBP3 PTDSS1 PTGES3 PTGR1 PTK2 PTPN1 PTPN11 PTPN23 PTRH2 PUF60 PUM3 PURB PUS1 PUS7 PWP1 PWP2 PXN PYCARD PYCR1 PYCR3 PYGB PYM1 QKI QRICH1 RAB10 RAB14 RAB1A RAB21 RAB2A RAB3GAP2 RAB5C RAB7A RABEP1 RABGAP1 RABL6 RACGAP1 RACK1 RAD21 RAD23B RAD50 RAD51C RAE1 RAI1 RALY RAN RANBP1 RANBP2 RANGAP1 RAP1GDS1 RARS1 RAVER1 RB1 RBBP4 RBBP5 RBBP7 RBL1 RBM10 RBM12 RBM12B RBM14 RBM15 RBM15B RBM17 RBM19 RBM22 RBM25 RBM26 RBM27 RBM28 RBM3 RBM34 RBM39 RBM42 RBM47 RBM4B RBM5 RBM8A RBMX RBMXL1 RBPMS RBX1 RCC1 RCC2 RCL1 RCOR1 RDH11 RDX RECQL REEP5 RELA REPIN1 REXO4 RFC1 RFC2 RFC3 RFC4 RFC5 RFX5 RIF1 RING1 RIOX1 RMP64 RNF113A RNF114 RNF20 RNF213 RNF31 RNF40 RNGTT RNH1 RNMT RNPEP RNPS1 RO60 ROCK1 ROCK2 RPA1 RPA2 RPAP3 RPF1 RPF2 RPH3A RPL10 RPL10A RPL11 RPL12 RPL13 RPL14 RPL15 RPL18 RPL18A RPL19 RPL21 RPL22 RPL23 RPL23A RPL24 RPL27 RPL27A RPL28 RPL29 RPL3 RPL30 RPL31 RPL32 RPL34 RPL35 RPL35A RPL36 RPL36AL RPL37A RPL38 RPL4 RPL5 RPL6 RPL7 RPL7A RPL7L1 RPL8 RPL9 RPLP1 RPLP2 RPN1 RPN2 RPP25L RPP30 RPP38 RPP40 RPRD1A RPRD1B RPRD2 RPS11 RPS13 RPS14 RPS15 RPS15A RPS17 RPS18 RPS19 RPS19BP1 RPS2 RPS20 RPS21 RPS23 RPS24 RPS25 RPS27 RPS27L RPS28 RPS29 RPS3 RPS3A RPS5 RPS6 RPS6KB1 RPS7 RPS8 RPS9 RPSA RRBP1 RREB1 RRM1 RRM2 RRP1 RRP12 RRP15 RRP1B RRP36 RRP7A RRP8 RRP9 RRS1 RSBN1 RSF1 RSL1D1 RSL24D1 RSRC2 RSU1 RTCA RTCB RTF1 RTF2 RTRAF RUFY1 RUVBL1 RUVBL2 RXRA RXRB S100A10 S100A11 S100A13 S100A16 S100A8 S100A9 S100P SACK1B SACK1H SAE1 SAFB SAFB2 SAMD1 SAMM50 SAP130 SAP18 SAP30BP SARNP SART1 SART3 SBDS SBNO1 SBSN SCAF1 SCAF11 SCAF4 SCAF8 SCFD1 SCOC SCP2 SCRIB SCYL1 SCYL2 SDAD1 SDHA SEC13 SEC16A SEC22B SEC23A SEC23B SEC23IP SEC24A SEC24B SEC24C SEC31A SEC61B SEC61G SEC63 SEH1L SELENBP1 SEPHS1 SERBP1 SERPINB12 SERPINH1 SETD1A SETD3 SF1 SF3A1 SF3A2 SF3A3 SF3B1 SF3B2 SF3B3 SF3B4 SF3B5 SF3B6 SFN SFPQ SGPL1 SH3BGRL3 SH3GLB2 SHC1 SHMT1 SHMT2 SHROOM3 SHTN1 SIN3A SIRT6 SKIC3 SKIC8 SKP1 SLC12A2 SLC1A5 SLC25A1 SLC25A11 SLC25A5 SLC35E1 SLC4A1AP SLC5A10 SLFN5 SLIRP SLTM SLU7 SLX9 SMAD3 SMAP1 SMARCA2 SMARCA4 SMARCA5 SMARCB1 SMARCC1 SMARCC2 SMARCD2 SMARCE1 SMC1A SMC1B SMC2 SMC3 SMC4 SMC6 SMCHD1 SMG9 SMN1 SMNDC1 SMPD4 SMS SMU1 SND1 SNRNP200 SNRNP27 SNRNP70 SNRPA SNRPA1 SNRPB2 SNRPC SNRPD1 SNRPD2 SNRPD3 SNRPE SNTB2 SNU13 SNW1 SNX1 SNX27 SOD1 SON SORD SP1 SPAG9 SPATS2L SPEN SPIN1 SPOUT1 SPR SPTAN1 SPTBN1 SPTBN2 SPTY2D1 SQSTM1 SRBD1 SRCAP SREK1 SRI SRP14 SRP54 SRP68 SRP72 SRP9 SRPK1 SRPK2 SRPRB SRRM1 SRRM2 SRRT SRSF1 SRSF10 SRSF11 SRSF3 SRSF4 SRSF5 SRSF6 SRSF7 SRSF9 SSB SSH3 SSR1 SSR4 SSRP1 STAG2 STAM2 STAMBP STARD10 STAT1 STAT3 STAU1 STIP1 STMN1 STMN2 STOML2 STRAP STRBP STT3A STT3B STUB1 STX5 STXBP3 SUB1 SUDS3 SUGP1 SUGP2 SUGT1 SULT2B1 SUMO1 SUMO2 SUN1 SUN2 SUPT16H SUPT5H SUPT6H SURF2 SURF4 SURF6 SVIL SYAP1 SYMPK SYNCRIP SYNE1 SYNE2 SYTL2 SYTL4 TAF10 TAF15 TAF4 TAF5 TAF6 TAF6L TAGLN2 TALDO1 TANC2 TARDBP TARS1 TASOR TASOR2 TAX1BP3 TBCA TBCB TBCD TBCE TBK1 TBL1XR1 TBL2 TBL3 TBPL1 TCEA1 TCERG1 TCF25 TCOF1 TCP1 TECR TENT4B TERF2IP TES TEX10 TFIP11 TFRC TGIF2LX THEM6 THOC1 THOC2 THOC5 THOC6 THRAP3 THUMPD1 THUMPD3 TIA1 TIAL1 TIGAR TIPRL TJP1 TJP2 TJP3 TKT TLN1 TMA7 TMCO1 TMED10 TMED9 TMEM109 TMEM201 TMEM205 TMEM63A TMOD3 TMPO TMSB10 TMSB4X TNIP1 TNPO1 TNPO2 TNPO3 TOE1 TOLLIP TOMM34 TOMM70 TOP1 TOP2A TOP2B TOPBP1 TOR1AIP1 TP53BP1 TPD52L1 TPI1 TPM1 TPM3 TPM4 TPR TPT1 TRA2A TRA2B TRAF2 TRAFD1 TRAP1 TRIM23 TRIM24 TRIM25 TRIM28 TRIM33 TRIM41 TRIO TRIP11 TRIP12 TRIP6 TRIR TRMT1 TRMT10A TRMT112 TRMT1L TRMT2A TRMT6 TRMT61A TRPS1 TRPT1 TRRAP TSFM TSG101 TSLIG3A TSLIG3B TSN TSPYL1 TSR1 TSTD1 TTF1 TTI1 TTLL12 TTN TUBAL3 TUBB TUBB3 TUBB4A TUBB4B TUBB6 TUBGCP2 TUFM TWF1 TXLNA TXN TXNDC17 TXNDC5 TXNIP TXNL1 U2AF1 U2AF2 U2SURP UACA UBA1 UBA2 UBAP2L UBE2I UBE2K UBE2L3 UBE2M UBE2N UBFD1 UBQLN2 UBQLN4 UBR2 UBR3 UBR4 UBR5 UBTF UBXN1 UBXN4 UBXN7 UFD1 UFL1 UFM1 UGDH UGT2A1 UHRF1 UHRF2 UMPS UNC45A UPF1 UPF2 UQCRC2 URB1 URB2 USO1 USP10 USP11 USP13 USP14 USP15 USP3 USP32 USP36 USP39 USP48 USP5 USP7 USP8 USP9X UTP11 UTP14A UTP15 UTP18 UTP20 UTP23 UTP25 UTP3 UTP4 UTP6 VAC14 VAMP5 VANGL1 VAPA VAPB VARS1 VASP VAV2 VBP1 VCL VCP VDAC1 VDAC2 VEZF1 VIRMA VPS11 VPS13C VPS16 VPS18 VPS26A VPS28 VPS29 VPS33B VPS35 VPS45 VRK1 VTA1 VTI1B WAC WAPL WARS1 WASHC5 WASL WBP11 WDHD1 WDR1 WDR12 WDR18 WDR3 WDR33 WDR36 WDR4 WDR43 WDR46 WDR5 WDR74 WDR75 WDR77 WDR82 WIZ WNK1 WRNIP1 WTAP XAB2 XPC XPO1 XPO4 XPO5 XPO7 XPOT XRCC1 XRCC5 XRCC6 XRN2 YAF2 YARS1 YBX1 YBX2 YBX3 YJU2 YLPM1 YTHDC1 YTHDF1 YTHDF2 YTHDF3 YWHAB YWHAE YWHAG YWHAH YWHAQ YWHAZ YY1 ZBTB7A ZC3H11A ZC3H13 ZC3H14 ZC3H15 ZC3H18 ZC3H4 ZC3HAV1 ZC3HC1 ZCCHC8 ZFHX3 ZFPL1 ZFR ZGPAT ZHX2 ZHX3 ZKSCAN1 ZMYM2 ZMYM3 ZMYND8 ZNF148 ZNF185 ZNF207 ZNF217 ZNF24 ZNF280C ZNF281 ZNF316 ZNF326 ZNF346 ZNF365 ZNF385A ZNF385B ZNF512B ZNF592 ZNF622 ZNF638 ZNF652 ZNF687 ZNF706 ZNRD2 ZRANB2 ZW10 ZYX
Column: aav5590_Table_S1.xlsx-B_RAW_MQ-Unnamed_6
Caption: http://advances.sciencemag.org/cgi/content/full/5/2/eaav5590/DC1

Genes (475): AACS ABCE1 ABI1 ACAA1 ACAT2 ACBD3 ACOT7 ACYP1 ADISSP ADK ADSL ADSS2 AGAP3 AIMP1 AKAP1 AKR1A1 AKT2 ANAPC1 ANAPC4 ANAPC5 ANXA11 ANXA6 AP2A1 AP2S1 APRT ARAF ARHGAP11A ARHGEF1 ARIH2 ARMC6 ARPC1A ARPC2 ARPC3 ASB9 ASCC3 ASH2L ASS1 ATL3 ATP6V1A ATP6V1B2 ATP6V1H BCL9L BLMH BRAT1 BRCC3 BRD2 BRD4 BRD7 BRI3BP BRIP1 BTF3 C1QBP C1orf35 CAMSAP3 CASP14 CASZ1 CAT CCDC124 CCDC137 CCDC47 CCNK CCT3 CDCA5 CDH1 CDK5 CDYL2 CELF1 CERS2 CFDP1 CHCHD3 CHD3 CHMP1A CHMP4A CLIC4 CLTA CLUH CMSS1 CNOT9 COASY COG3 COG4 COG5 COMMD9 COPS5 CPSF3 CPT1A CSE1L CTCF CUL2 CWC22 CXXC1 DAD1 DBI DCTN5 DCXR DDB2 DDRGK1 DDX55 DENR DERL1 DHX29 DHX8 DIMT1 DLST DMAP1 DNM1L DNTTIP1 DOP1B DOT1L DSC2 DSG2 DTYMK DUSP3 DUT DYNLT1 EIF2A EIF2AK2 EIF2B4 EIF3F EIF3M EMC2 EMC4 EML3 EML4 EPM2AIP1 EPS8L1 ESR1 ESYT2 ETFA EXOC2 EXOC4 EXOSC1 EXOSC7 EXOSC9 FADD FAF2 FAM120A FANCI FERMT2 FH FIS1 FKBP3 FKBP5 FLAD1 FRG1 FSCN1 GAPVD1 GATAD1 GEMIN5 GID8 GLO1 GLTP GNAI3 GNL3L GNPDA1 GOLGA4 GPALPP1 GPD1L GREB1 GSE1 GTF2F2 GTF2H1 GYS1 HACD2 HACL2 HADHA HGS HID1 HINT1 HSPBP1 HTATSF1 IFT25 ILK INTS1 INTS11 INTS4 INTS5 INTS7 INTS9 IPO9 ISG20L2 ISOC1 IST1 ITPRID2 JPT1 KIF2C KMT2A KMT2D LAD1 LARP4B LIG1 LIG3 LIMA1 LLGL2 LMO7 LONP1 LRBA LRRFIP2 LSM8 LYPLA2 MACROD1 MAGT1 MAL2 MAP1S MAZ MBD1 MBD2 MBOAT7 MDH1 MED14 MED23 METTL16 MGA MISP MMP16 MON2 MOV10 MPHOSPH8 MPLKIP MPST MRPL38 MRPS23 MRPS27 MSH3 MTDH MTMR14 MTOR MTX2 MVP MYEF2 MYG1 MYO18A NAA15 NAPG NARS1 NCAPG NCAPH NCDN NDUFS1 NEBL NELFE NIBAN2 NIPBL NME1 NOL8 NPEPL1 NRBP1 NRIP1 NSMCE3 NUDC NUP107 NUP62 NUP85 OGA ORC5 OSBPL8 OSBPL9 OTUD6B PACS1 PAFAH1B1 PAFAH1B3 PAK1IP1 PAK2 PAK4 PARK7 PAXX PCF11 PCLAF PDCD5 PDIA3 PEF1 PFDN1 PFDN4 PHF10 PHF14 PHF3 PHF5A PHF6 PIAS1 PIK3C2A PIP4K2C PLIN3 PLRG1 PML PNP POF1B POLR1B POLR1G POLR2E POLR2I POP4 POP7 PPIG PPIL3 PPP1CC PPP2R5C PPP6C PRDX5 PREX1 PRKAA1 PRKCI PRPF38A PRUNE1 PSMA4 PSMD12 PSMD4 PSMD9 PTDSS1 PTPN1 PTPN11 PYCR1 PYM1 QKI RAB14 RAB1A RAB3GAP2 RABL6 RAP1GDS1 RBM22 RBM4B RBMXL1 RBPMS RDH11 RDX REEP5 REXO4 RFC2 RMP64 RNF113A RNF114 RNF213 RNGTT RNPEP RO60 RPAP3 RPF1 RPL14 RPL15 RPL19 RPL23A RPL27A RPL32 RPL35 RPL38 RPL7A RPS14 RPS18 RPS19 RPS19BP1 RPS25 RPS27 RPS28 RPS29 RRP15 RRP7A RSL24D1 RSU1 S100A16 SAMM50 SAP130 SCAF11 SCOC SCP2 SCYL1 SCYL2 SEC61B SEC61G SEH1L SELENBP1 SEPHS1 SERBP1 SERPINH1 SETD3 SHC1 SHMT2 SHROOM3 SHTN1 SKIC3 SLC1A5 SLC25A1 SLX9 SMAD3 SMC6 SMN1 SMNDC1 SNX27 SOD1 SPIN1 SPTY2D1 SQSTM1 SRBD1 SRCAP SRP72 SSH3 SSR4 STAMBP STMN2 STT3A STXBP3 SUGP1 SUGT1 SULT2B1 SYAP1 TAF6 TALDO1 TAX1BP3 TBCE TCEA1 TCF25 TECR TERF2IP THEM6 THOC1 THOC5 TMA7 TMED9 TMEM201 TMEM205 TNPO2 TOMM70 TPD52L1 TPT1 TRAF2 TRAFD1 TRIM41 TRIO TRIP6 TRMT1 TSLIG3A TTF1 TTN TUBGCP2 TWF1 TXLNA TXNDC17 TXNIP UBA2 UBE2K UBR2 UBR3 UBXN4 UFD1 UFL1 UHRF2 UMPS UPF2 USP15 UTP11 VANGL1 VAPA VAPB VBP1 VPS18 VPS26A VPS29 VPS33B VPS45 WARS1 WDR4 WDR77 XPC YARS1 YBX1 YBX3 YTHDF1 ZC3H15 ZC3HC1 ZFPL1 ZKSCAN1 ZMYM3 ZNF24 ZNF280C ZNF346 ZNF622 ZNRD2
Column: aav5590_Table_S1.xlsx-C_Common-Unnamed_2
Caption: http://advances.sciencemag.org/cgi/content/full/5/2/eaav5590/DC1

Genes (97): ABCB9 ABT1 AMDHD2 ARL6IP4 BMS1 BOP1 BRIX1 BYSL C12orf43 CASKIN2 CEBPZ CWC27 DDX10 DDX18 DDX21 DDX27 DDX31 DDX47 DDX51 DDX54 DKC1 DNTTIP2 EBNA1BP2 EMG1 FARSB FTSJ3 GPATCH4 GTPBP4 H2BC26 IMP4 KNOP1 KRI1 MCTS1 MDC1 MOGS MPHOSPH10 MRPL39 MYBBP1A NCOA3 NHP2 NIFK NOC3L NOC4L NOL10 NOL6 NOLC1 NOP16 NOP2 NOP56 NR2F2 NSA2 NUCLEOLIN NVL PDCD11 PGAM5 POLA1 POLA2 PPAN PSMD10 PWP2 RBM19 RCL1 RIOX1 RPF2 RPL18A RPL3 RPL5 RPL7L1 RPS5 RRP1 RRP1B RRP9 RRS1 RSL1D1 RUFY1 SNRPD3 SPOUT1 SURF6 TCOF1 TENT4B TUBAL3 UBTF URB1 URB2 USP36 UTP14A UTP18 UTP20 UTP25 UTP3 UTP6 WDR12 WDR36 WDR46 WDR74 WDR75 YAF2
Column: aav5590_Table_S1.xlsx-D_ERalpha_spec-Unnamed_2
Caption: http://advances.sciencemag.org/cgi/content/full/5/2/eaav5590/DC1

Genes (49): AP1S1 ARL2 ASCC2 ASNS C19orf47 C9orf78 CAPZA2 CKAP5 COPS8 DIAPH1 DNAJC2 EEF1A2 EIF2D EIF3I FOXP1 GATD3 GGNBP2 GOLPH3 GRIPAP1 GSTO1 HK1 IMPDH2 INTS12 IPO7 KLC4 KPNA1 MMGT1 NMT1 NUP155 NUP160 NUP98 ORC2 PELO PKP3 POLR2H PPP6R3 PPWD1 PSMA1 RBBP5 SLC12A2 SLC35E1 SUDS3 UACA WASHC5 WDHD1 YTHDF2 ZMYND8 ZNF592 ZNF687
Column: aav5590_Table_S1.xlsx-E_DOT1L_spec-Unnamed_2
Caption: http://advances.sciencemag.org/cgi/content/full/5/2/eaav5590/DC1

Genes (321): ABITRAM ACKR3 ACTN1 ACTR2 ACVR1B AFF1 AKT1 AKT2 APEX1 ARHGAP32 ARHGEF10L ARV1 ASB13 ASH2L ATF7 ATIC ATP6V0A1 ATP6V0B AZIN1 B3GALNT1 BBC3 BICRA BMAL1 BMP4 BPGM BPHL BRD10 BTN2A2 BTN3A2 C9orf85 CALD1 CALML5 CAMSAP2 CAPN2 CAVIN1 CCDC74A CD276 CDC42SE1 CDH26 CDK5RAP3 CDK9 CDKN2B CEACAM1 CEMIP2 CFL1 CNIH4 COPS3 COPS8 CSRP1 CYB561D1 CYP24A1 CYREN DCAF5 DCPH1 DCTN6 DDX5 DFFB DHX15 DIPK2A DMRTA1 DNAJC19 DNM1 DPM2 DUSP6 EBNA1BP2 ECSIT EEF1G EEIG1 EEIG2 EIF1 EIF2A EIF3K EIF4B EIF4E3 EIF5 ELF3 ELK4 ELOVL5 ELP2 EMB EML3 ERH ERMP1 ESR1 ESRP1 EXD2 FAM174B FAM217B FAM43A FAM89A FBLIM1 FBRS FBXO21 FIS1 FRMD8 FSAF1 FUS GABRD GAD1 GATA3 GCH1 GFER GLUD2 GPD2 GRM4 GSKIP H1-2 H1-4 H2AC11 H2AC17 H2AC6 H3C12 H4C8 HDAC11 HDIP1 HFE HMGA1 HMGCS1 ID1 IER5 IGFBP4 IGFBP6 INPP5F INTS7 IPO9 IRF2BP2 IRS1 JARID2 JUP KITLG KPNA4 KRT16 KRT18 KRT6B KRT6C KRT7 KRT8 KRT80 KRT81 KRT83 KRTAP2-3 KRTAP4-1 LMAN2 LOXL1 LURAP1L LY6K LYPLAL1 MAP1LC3B2 MARK2 MCFD2 MED12 MED13L MED8 MEGF6 MFF MIEF2 MLPH MON1B MR1 MRPL9 MTA2 MTPN MYL12A MYL12B NAB1 NCOA3 NET1 NFE2L1 NFKBIA NHP2 NMD3 NR2F2 NUP50 NXF1 OFD1 OPA1 PACS2 PDP1 PFDN4 PHKG2 PHLDA3 PI4KB PLAAT4 PLEKHM2 PLK2 PML POGZ POLE2 POLG2 PPP1R26 PPP1R3D PPP2R5A PPP4R1 PRKACA PRKCI PRMT2IP PRP4K PRPS2 PRXL2B PSMA1 PSMG4 PSRC1 RALGPS1 RANBP6 RASGRP1 RBM12B RBPMS RCC2 RCOR3 REPIN1 REXO4 RFX5 RFXANK RMND5B RNASEH2C RNF40 RNF7 RNFT2 RPL32 RPL36AL RRAS2 RRP15 S100A10 SACK1B SAMD5 SCAMP5 SCNM1 SCRN2 SCYL1 SEC62 SELENOK SELENOT SEMA3C SENP2 SERP1 SERPINE1 SERTAD3 SHCBP1 SIAH2 SIRAL2 SIVA1 SLC22A15 SLC25A25 SLC25A32 SLC27A6 SLC35C1 SLC41A1 SLC61A1 SLURP1 SMC4 SNRPC SNX27 SOCS4 SOCS5 SPEN SPRING1 SPTSSB SRSF1 SRSF3 ST6GALNAC6 STAT1 SULF2 SURF1 SYK SYTL4 TAF11 TASOR2 TDRKH TEP1 TEX2 TGFB2 TGIF1 THBD THEM4 TIAL1 TKT TMEM131L TMEM138 TMEM219 TPX2 TRA2B TRIQK TRMU TSLIG3C TUBAL3 TUBB2A TYRP1 UBC UBE2I UBE2Q2 UBL7 UBR5 UGT2B15 UST VDAC3 VPS72 WDR89 WWTR1 YTHDC1 ZBTB2 ZBTB35 ZBTB43 ZFYVE21 ZMYM3 ZNF134 ZNF14 ZNF211 ZNF302 ZNF551 ZNF587 ZNF606 ZNF607 ZNF614 ZNF691 ZNF701 ZNF766 ZNF771 ZNF775 ZNF780A ZNF823 ZNF83
Column: aav5590_Table_S6.xlsx-eRNA_diff_exp_with_target_genes-Unnamed_3
Caption: http://advances.sciencemag.org/cgi/content/full/5/2/eaav5590/DC1

Paper: PMC6365116 (part 3 of 4)
